Paper: PMC13621201
Source: Rummagene, which extracts columns of genes from supplementary tables. Genes are given as human symbols even where the study used another organism, and not in the table's order.

Column: v1.xml--Unnamed_0
Genes (11): ACTB, CDKN2A, DLAT, DLD, FDX1, GLS, LIAS, LIPT1, MTF1, PDHA1, PDHB

Column: ADVS-9999-e78046-s003.xlsx-Site_ident-Gene_name
Genes (1458): AARS1, ABCE1, ABCF1, ABR, ABRAXAS1, ACAA2, ACADM, ACAP2, ACAT1, ACIN1, ACLY, ACO2, ACOT13, ACOT7, ACOT9, ACP1, ACSF2, ACSF3, ACSM5, ACTB, ACTN1, ACTR1B, ACTR2, ACTR3, ADAR, ADD1, ADD3, ADI1, ADIRF, ADISSP, ADK, ADNP, ADPRS, ADRB2, AFAP1, AFG3L2, AGFG1, AGFG2, AGL, AHCY, AHCYL1, AHNAK, AHNAK2, AHSA1, AIF1, AIFM1, AIMP1, AK2, AK4, AKAP12, AKAP13, AKR1A1, AKR7A2, ALAD, ALB, ALDH1L1, ALDH4A1, ALDH5A1, ALDH6A1, ALDH7A1, ALDH9A1, ALDOA, ALDOC, ALKBH5, ALYREF, AMBP, AMPD3, AMPH, ANK2, ANLN, ANP32A, ANP32E, ANXA1, ANXA11, ANXA2, ANXA5, ANXA6, AP1B1, AP2A1, AP2A2, AP2M1, AP3B1, AP3D1, APEX1, API5, APIP, APOA1, APOA2, APOC1, AQP4, AQR, ARCN1, ARFGAP1, ARFGAP3, ARHGAP1, ARHGDIA, ARHGDIB, ARHGEF1, ARHGEF7, ARL14EP, ARL3, ARL6IP4, ARL6IP5, ARPC1B, ARPC2, ARPC3, ARPC5, ARPC5L, ARPIN, ARSI, ASPSCR1, ATF1, ATG16L1, ATG3, ATG7, ATM, ATOX1, ATP1A1, ATP2A2, ATP5F1A, ATP5F1B, ATP5F1E, ATP5IF1, ATP5MG, ATP5PB, ATP5PD, ATP5PO, ATP6V1E1, ATP6V1E2, ATP6V1G1, ATRX, ATXN1, AUH, BACC1, BACH1, BAG2, BAIAP2, BASP1, BCAP31, BCLAF1, BIN1, BOD1L1, BOP1, BRD3, BRD4, BRMS1L, BTF3, C1orf198, C9orf78, CA1, CA2, CA5B, CADPS, CALD1, CALM1, CALM2, CALM3, CALR, CAMK2A, CAMK2D, CAMSAP2, CAND1, CANX, CAP1, CAP2, CAPG, CAPZA1, CAPZB, CARHSP1, CASP3, CASP7, CAST, CAVIN1, CBFB, CBR1, CBR3, CBX3, CBX5, CC2D1A, CC2D1B, CCDC124, CCDC6, CCDC9, CCNK, CCS, CCT2, CCT5, CCT6A, CCT7, CCT8, CD2AP, CD2BP2, CD9, CDC42, CDC73, CDYL, CEBPZ, CELF2, CEND1, CEP170, CFDP1, CFL1, CFL2, CHAMP1, CHD1L, CHD3, CHD4, CHDH, CHMP1A, CHMP1B, CHMP2A, CHMP2B, CHMP3, CHMP4A, CHMP4B, CHMP5, CHTOP, CIAPIN1, CIC, CISD1, CISD2, CKAP4, CKAP5, CKB, CLASP2, CLDN11, CLIP2, CLTA, CLTB, CMTR1, CNN2, CNN3, CNOT12, CNOT6L, CNP, CNTN1, COL1A2, COL6A3, COPB1, COPS4, COPS7B, CORO1B, CORO1C, COTL1, COX4I1, CP, CPNE1, CPNE3, CPSF1, CPSF3, CRABP2, CRAT, CREB1, CRIP1, CRIP2, CRIPT, CRMP1, CROT, CRYAB, CS, CSDE1, CSNK2B, CSRP1, CSRP2, CSTB, CTCF, CTNNA1, CTNNB1, CTSB, CTTN, CTTNBP2, CTTNBP2NL, CUL3, CUL4A, CUL4B, CUL5, CWC15, CWC27, CXXC1, CYB5R1, CYB5R3, CYC1, CYCS, CYFIP1, CYFIP2, CZIB, DARS2, DAZAP1, DBI, DBN1, DBNL, DBT, DCLK1, DCLK2, DCPS, DCTN2, DCTN6, DCXR, DDAH1, DDAH2, DDB2, DDT, DDX1, DDX17, DDX18, DDX24, DDX39A, DDX39B, DDX3X, DDX3Y, DDX46, DDX5, DEK, DENR, DFFA, DHX15, DHX38, DHX9, DIAPH1, DIDO1, DKC1, DLD, DLGAP4, DLST, DMXL2, DNAJA1, DNAJA2, DNAJB1, DNAJB11, DNAJB2, DNAJC13, DNAJC8, DNM1, DNTTIP1, DOCK7, DOK2, DPAGT1, DPF3, DPYSL2, DPYSL3, DPYSL5, DRAP1, DRG2, DST, DSTN, DTD1, DTX3L, DYNC1H1, DYNC1I2, EAF1, ECH1, ECHS1, ECI2, ECPAS, EDF1, EEA1, EEF1A1, EEF1B2, EEF1D, EEF1G, EEF2, EFHD2, EHMT1, EHMT2, EIF2B4, EIF2S1, EIF2S2, EIF2S3, EIF3A, EIF3B, EIF3C, EIF3CL, EIF3D, EIF3G, EIF3H, EIF3J, EIF3L, EIF4A3, EIF4B, EIF4E, EIF4G1, EIF4G2, EIF4G3, EIF4H, EIF5, EIF5B, ELOA, EMD, EML3, EML4, ENAH, ENO1, ENO2, ENO3, ENSA, EP400, EPB41L1, EPB41L2, EPB41L3, EPRS1, ERC1, ERLIN2, ESD, ETFA, EVL, EXOC4, EXOSC5, EYA3, EZR, F13A1, FABP5, FABP7, FAM114A1, FAM120A, FAM169A, FAM50A, FARP1, FARSA, FARSB, FBL, FGA, FGB, FGG, FHL1, FIBCD1, FIP1L1, FKBP3, FKBP5, FLNA, FLNC, FN3KRP, FNBP1, FNBP1L, FNBP4, FOXK1, FRG1, FSCN1, FTH1, FTL, FUBP3, FUNDC2, FUS, FYB1, G6PD, GABPA, GALM, GANAB, GAP43, GAPDH, GART, GATAD2A, GATAD2B, GATD3, GBA1, GBE1, GBF1, GBP1, GBP2, GCLM, GCN1, GDAP1, GDI1, GEMIN5, GEN1, GFAP, GGA1, GIGYF2, GIMAP4, GIMAP5, GIPC1, GLOD4, GLS, GLUD1, GMFB, GMFG, GMPR2, GNAI2, GNAO1, GNPDA1, GOLGA3, GOLGA4, GOLPH3L, GON7, GOT2, GPALPP1, GPD2, GPHN, GPI, GPKOW, GPM6A, GPM6B, GSE1, GSN, GSTCD, GSTK1, GSTO1, GTF2E2, GTF2F1, GTF2I, GTF3C4, H1-0, H1-10, H1-2, H1-3, H1-4, H1-5, H2AC7, H2AX, H2AZ1, H2AZ2, H2BC12L, H2BC13, H2BC14, H2BC18, H2BC26, H2BC3, H2BC5, H3-3A, H3-7, H4C1, HABP4, HADH, HADHA, HADHB, HAGH, HARS1, HBA1, HBB, HBG1, HBS1L, HCFC1, HCLS1, HDAC1, HDAC2, HDAC6, HDGF, HDGFL2, HDHD2, HDIP1, HDLBP, HEPACAM, HERC1, HEXIM1, HIBCH, HINT1, HK1, HK2, HM13, HMG20B, HMGA1, HMGB1, HMGB2, HMGN1, HMGN2, HMGN3, HNRNPA0, HNRNPA1, HNRNPA2B1, HNRNPA3, HNRNPAB, HNRNPC, HNRNPD, HNRNPDL, HNRNPH1, HNRNPK, HNRNPL, HNRNPLL, HNRNPM, HNRNPR, HNRNPU, HNRNPUL1, HNRNPUL2, HP1BP3, HPRT1, HSD17B4, HSDL2, HSP90AB1, HSP90B1, HSPA1A, HSPA1B, HSPA2, HSPA4, HSPA4L, HSPA5, HSPA8, HSPA9, HSPB1, HSPD1, HSPE1, HSPH1, HTATSF1, HUWE1, HYDIN, HYPK, IARS2, IDH2, IDH3A, IFI16, IFI44, IFIT2, IFIT5, IGBP1, IGLL5, IK, IKBIP, IKZF1, ILF3, ILK, ILKAP, IMPACT, IMPDH2, INA, INIP, INPP5E, INTS1, INTS15, INTS3, INTS4, INTS9, IPO7, IPO8, IQGAP1, IRAG1, IRF2BP1, IRF2BP2, IRF2BPL, ITGB1, ITPR2, ITSN1, IVNS1ABP, IWS1, JMJD1C, JPH2, JPT1, KARS1, KAT7, KBTBD2, KCNJ5, KCTD12, KDM3A, KDM3B, KHDRBS1, KHSRP, KIAA1143, KIF21A, KIF2A, KIF5B, KIF5C, KPNA1, KPNA3, KPNA4, KPNA6, KRT1, KRT8, KTN1, LACTB, LAMA5, LANCL1, LAP3, LARS1, LASP1, LCP1, LCP2, LDHA, LGALS1, LGALS3, LIG3, LIMA1, LIMD1, LIMD2, LIMS3, LIMS4, LMCD1, LMNA, LMNB1, LMOD1, LONP1, LPP, LRMDA, LRPAP1, LRRC59, LRRC7, LRWD1, LSP1, LUZP1, LYAR, LZTS1, MACF1, MACROH2A1, MAD1L1, MADD, MAF1, MAGED2, MAGOH, MAGOHB, MAP1A, MAP1B, MAP1LC3A, MAP1LC3B, MAP1LC3B2, MAP2, MAP4, MAPRE1, MAPRE2, MAPRE3, MAPT, MARCKS, MATR3, MBD1, MBD2, MCM2, MCM3, MDC1, MDH1, MDH2, ME2, MECP2, MED1, MED14, METAP2, METTL3, MFAP1, MICALL1, MICALL2, MIDEAS, MIER1, MIF, MLH1, MLLT1, MNDA, MOB1A, MOB3A, MON2, MORC2, MORC3, MORF4L1, MPRIP, MRE11, MRTO4, MSH2, MSH6, MSN, MSRA, MT1X, MT2A, MT3, MTA1, MTA2, MTA3, MTDH, MTHFD1, MTPN, MTREX, MVP, MX1, MXRA7, MYEF2, MYH10, MYH9, MYL12A, MYL12B, MYL6B, MYLK, MYO18A, MYO1B, MYO5A, MYO9B, NACC1, NAMPT, NANS, NAP1L1, NAP1L4, NAPG, NARS1, NASP, NBN, NCAM1, NCBP1, NCDN, NCKAP1, NCOR1, NCOR2, NEBL, NEDD8, NEFH, NEFL, NEFM, NELFA, NEMF, NES, NEXN, NFATC1, NFATC2, NFIB, NFIC, NFIX, NFKB1, NFKB2, NFXL1, NHEJ1, NHERF1, NHLRC2, NHP2, NIPBL, NIPSNAP3A, NISCH, NLRX1, NME2, NMNAT1, NMT1, NNMT, NNT, NOL7, NOLC1, NONO, NOP2, NOP56, NOP58, NOSIP, NPEPPS, NPM1, NRDC, NSF, NSFL1C, NSUN2, NT5DC1, NUCKS1, NUCLEOLIN, NUDC, NUDT21, NUMA1, NUMB, NUP98, NXF1, OAS2, OAS3, OCIAD2, ODR4, OGA, OGT, OLA1, OPTN, ORC2, ORC4, OSBP, OSBPL10, OXCT1, OXR1, P4HB, PABPC1, PABPN1, PACS1, PACSIN1, PACSIN2, PADI2, PAF1, PAFAH1B1, PAICS, PALLD, PALM, PALM2AKAP2, PARN, PARP1, PARP14, PARVA, PARVB, PAWR, PBRM1, PCBP1, PCBP2, PCM1, PCMT1, PCNP, PCYT1A, PDAP1, PDCD5, PDE3A, PDIA3, PDIA4, PDLIM3, PDLIM4, PDLIM5, PDLIM7, PDS5A, PDS5B, PEA15, PEBP1, PFDN2, PFDN6, PFKL, PFKM, PFKP, PFN1, PGAM1, PGD, PGK1, PGLS, PGM1, PGRMC1, PHAX, PHB1, PHB2, PHC2, PHC3, PHF10, PHF2, PHF3, PHF5A, PHLDB1, PHRF1, PICALM, PIN4, PIP4K2A, PIP4K2C, PKM, PKN1, PKN2, PLAA, PLEC, PLEK, PLEKHA2, PLEKHA5, PLG, PLIN3, PLP1, PLPBP, PLRG1, PLS3, PML, PMVK, PNKP, POGK, POLD2, POLN, POP1, POSTN, PPHLN1, PPIA, PPIB, PPIF, PPIL2, PPIL4, PPL, PPM1G, PPME1, PPP1CA, PPP1CB, PPP1CC, PPP1R10, PPP1R11, PPP1R12A, PPP1R14A, PPP1R14B, PPP1R18, PPP1R2, PPP1R8, PPP1R9B, PPP2R5C, PPP2R5D, PPP3CA, PQBP1, PRCC, PRDM2, PRDX1, PRDX6, PRKAR2A, PRKCA, PRKCB, PRKDC, PRPF31, PRPF8, PRPS1, PRRC1, PSD3, PSIP1, PSMA1, PSMA7, PSMB10, PSMB3, PSMB7, PSMC1, PSMD1, PSMD3, PSMD9, PSME1, PSME2, PSME3IP1, PSPC1, PTBP1, PTGES3, PTGR2, PTK2B, PTPN1, PTPN11, PTPN12, PTPN2, PTPN6, PTPRC, PTRHD1, PUF60, PUM1, PURB, PUS7, PYGL, PYGM, QPRT, QRICH1, QSOX2, RAB12, RAB13, RAB1A, RAB28, RABL6, RAC1, RALY, RAN, RANBP1, RANBP2, RANGAP1, RAP1B, RAPH1, RBBP5, RBM10, RBM14, RBM15, RBM17, RBM22, RBM25, RBM26, RBM5, RBMX, RBP1, RC3H2, RCC2, RCOR1, RDX, RECQL, REEP5, REPS1, RFC4, RFX5, RGS10, RHOC, RIDA, RIGI, RNASEH2B, RNF113A, RNF114, RNH1, RNMT, RO60, RPA1, RPL12, RPL13, RPL14, RPL17, RPL18A, RPL19, RPL22, RPL23A, RPL24, RPL26, RPL27A, RPL28, RPL29, RPL3, RPL30, RPL31, RPL34, RPL35, RPL36A, RPL36AL, RPL37A, RPL4, RPL5, RPL6, RPL7, RPL7A, RPL8, RPN1, RPP30, RPP38, RPRD1B, RPRD2, RPS10, RPS12, RPS13, RPS14, RPS20, RPS21, RPS23, RPS25, RPS27A, RPS28, RPS3, RPS3A, RPS5, RPS6, RPS8, RPS9, RPUSD2, RRBP1, RRM2, RRP15, RSF1, RSL1D1, RSRC2, RSU1, RTF1, RTF2, RTN1, RTN4, RTRAF, RUVBL1, RXRB, S100A10, S100A11, S100A16, S100A6, S100A9, SAE1, SAFB, SAFB2, SAMD9L, SAMHD1, SAP30BP, SARNP, SART1, SART3, SBDS, SCAF1, SCAMP3, SCIN, SCLY, SCYL1, SDHA, SEC16A, SEC24B, SEC61B, SELENOH, SEPTIN11, SEPTIN2, SEPTIN5, SEPTIN7, SEPTIN8, SEPTIN9, SERBP1, SERPINA1, SERPINB6, SET, SETD3, SF3A1, SF3A2, SF3B1, SF3B2, SF3B6, SFMBT1, SFMBT2, SFPQ, SH3BGRL, SH3BGRL3, SH3GL1, SH3GL2, SH3KBP1, SH3PXD2A, SH3PXD2B, SHB, SHFL, SIN3A, SIN3B, SKIC2, SKP1, SLC1A3, SLC25A24, SLC25A3, SLC25A4, SLC25A5, SLC25A6, SLC27A1, SLC27A3, SLC39A7, SLC4A1AP, SLK, SLTM, SMAP1, SMARCA5, SMARCAD1, SMARCAL1, SMARCC1, SMARCC2, SMC3, SMCHD1, SMG9, SMN1, SNAP25, SNAP29, SNCA, SNCB, SNCG, SNF8, SNRPA, SNRPA1, SNRPB2, SNRPG, SNTB1, SNUPN, SNW1, SNX13, SNX2, SNX3, SOD1, SOD2, SON, SORBS1, SOX5, SP100, SP3, SPAG7, SPAG9, SPART, SPIN1, SPTAN1, SPTB, SPTBN1, SPTBN2, SQOR, SREK1, SRGAP2, SRP14, SRP19, SRP68, SRP72, SRSF2, SRSF3, SRSF4, SRSF6, SRSF7, SRSF8, SS18L1, SSB, SSBP1, SSRP1, ST13, STAG1, STAT1, STAT2, STIM1, STIP1, STK39, STMN1, STOML2, STT3B, STXBP1, SUB1, SUCLA2, SUDS3, SUGP2, SUMO2, SUMO3, SUPT16H, SVIL, SWAP70, SYK, SYN1, SYNM, SYT1, TAGLN, TAGLN2, TARDBP, TARS1, TASP1, TBC1D10B, TBC1D22B, TBC1D2B, TBC1D5, TBCA, TBCB, TCEA1, TCEAL1, TCEAL3, TCEAL4, TCEAL5, TCOF1, TCP1, TES, TF, TFIP11, TGFBI, THOC2, THRAP3, THUMPD1, THYN1, TIA1, TJP1, TJP2, TKT, TLE3, TLK2, TLN1, TMEM214, TMEM230, TMEM263, TMOD2, TMPO, TMSB10, TMSB4X, TMT1B, TNC, TOM1L1, TOMM70, TOP1, TOP2A, TOX4, TP53BP1, TPD52L2, TPI1, TPM2, TPM3, TPM4, TPPP, TPPP3, TPR, TPT1, TRA2A, TRA2B, TRADD, TRAPPC10, TRIM22, TRIM25, TRIM28, TRIM33, TRIOBP, TRIP10, TRIP12, TRIR, TRMT13, TRMT6, TSN, TSNAX, TSR2, TSSC4, TTLL12, TTN, TUBA1B, TUBB3, TUFM, TWF1, TXN, U2AF1, U2AF2, U2SURP, UBA1, UBA2, UBAP2L, UBE2E1, UBE2E2, UBE2E3, UBE2I, UBE2K, UBE2L3, UBE2L5, UBE2M, UBE2N, UBE2V1, UBE2V2, UBTF, UBXN1, UCHL1, UFC1, UGP2, UGT1A4, UNC119B, UNC45A, UPF2, UPP1, UQCRB, USP10, USP13, USP7, VAMP2, VAPA, VAPB, VASP, VAV3, VBP1, VCL, VCPIP1, VDAC3, VIM, VPS13C, VPS18, VPS33B, VPS35, VPS45, VPS4B, VSNL1, VTA1, VWA5A, WAPL, WARS1, WAS, WASHC2A, WASHC4, WBP11, WDHD1, WDR1, WDR11, WDR37, WDR4, WDR43, WDR44, WDR77, WDR81, WRNIP1, XPC, XPO1, XPO5, XPO7, XRCC1, XRCC4, XRCC5, XRCC6, YARS1, YTHDC1, YWHAB, YWHAE, YWHAG, YWHAQ, YWHAZ, YY1, ZBTB41, ZBTB7A, ZC3H11A, ZC3H11B, ZC3H11C, ZC3H14, ZC3H18, ZC3H4, ZC3H7B, ZC3HAV1, ZC3HC1, ZEB2, ZFHX3, ZFYVE19, ZMAT2, ZMYM2, ZMYND8, ZNF148, ZNF207, ZNF280C, ZNF512B, ZNF532, ZNF638, ZNF706, ZNF787, ZNF800, ZRANB2, ZYX

Column: ADVS-9999-e78046-s002.xlsx-Proteins-Unnamed_4
Genes (1744): A1BG, A2M, AARS1, AARS2, ABCD3, ABCE1, ABCF1, ABCF2, ABI1, ABLIM3, ACADM, ACADVL, ACIN1, ACLY, ACOT7, ACOT9, ACP1, ACSL3, ACSL4, ACTA1, ACTA2, ACTB, ACTBL2, ACTC1, ACTG1, ACTG2, ACTN1, ACTN2, ACTN3, ACTN4, ACTR1A, ACTR1B, ACTR2, ACTR3, ADAR, ADGRV1, ADK, ADSL, AFG2A, AFG2B, AFG3L2, AGK, AGO1, AGO2, AGO3, AGO4, AHCY, AHCYL1, AHCYL2, AHNAK, AHNAK2, AHSA1, AHSG, AIFM1, AIMP1, AIMP2, AK1, AK2, AK6, AKAP8, AKAP8L, AKR1A1, AKR1B1, AKR1B15, ALB, ALDH1A3, ALDH3B1, ALDH3B2, ALDOA, ALDOB, ALDOC, ALYREF, ANKRD35, ANLN, ANP32A, ANP32B, ANP32D, ANP32E, ANXA1, ANXA2, ANXA5, ANXA6, AP1B1, AP2A1, AP2A2, AP2B1, AP2M1, AP3B1, AP3D1, APMAP, APOA1, APOBEC3B, APOBEC3C, APOBEC3D, APOBEC3F, APOE, APOH, ARAF, ARCN1, ARF1, ARF3, ARF4, ARF5, ARFGAP1, ARG1, ARGLU1, ARHGAP1, ARHGAP12, ARHGDIA, ARHGEF2, ARIH1, ARL1, ARL6IP5, ARMCX1, ARPC1A, ARPC1B, ARPC2, ARPC3, ARPC4, ARPC5L, ASB7, ASCC2, ASNS, ASPH, ATAD3A, ATAD3B, ATAD3C, ATG3, ATIC, ATN1, ATP12A, ATP1A1, ATP1A2, ATP1A3, ATP1A4, ATP1B3, ATP2A1, ATP2A2, ATP2A3, ATP4A, ATP5F1A, ATP5F1B, ATP5F1C, ATP5MC1, ATP5MC2, ATP5MC3, ATP5MF, ATP5PO, ATP6V1A, ATP6V1B2, ATXN2L, AURKA, AURKB, AURKC, AZGP1, BAG2, BAG3, BAIAP2, BCAP31, BCL10, BCLAF1, BLK, BLM, BLMH, BLVRB, BRAF, BRMS1, BSG, BTF3, BUB3, BZW1, C11orf98, C18orf63, C1R, C1RL, C1orf167, C1orf35, C3, C4A, C4B, C5, C8orf33, C9, CACNG7, CALM3, CALR, CALU, CAMK2D, CAND1, CAP1, CAP2, CAPG, CAPN1, CAPN2, CAPNS1, CAPNS2, CAPRIN1, CAPZA1, CAPZA2, CAPZB, CASKIN2, CASP14, CAT, CAV1, CAVIN1, CBX5, CC2D1A, CCAR1, CCAR2, CCDC57, CCDC80, CCDC86, CCDC9B, CCT2, CCT3, CCT4, CCT5, CCT6A, CCT6B, CCT7, CCT8, CD2BP2, CD44, CD63, CDC37, CDC40, CDC42, CDC42BPB, CDC5L, CDC73, CDCA8, CDIPT, CDK1, CDK11A, CDK11B, CDK2, CDK20, CDK3, CDK9, CEP131, CEP170, CFAP20, CFDP1, CFL1, CFL2, CHCHD3, CHERP, CHLSN, CHMP1A, CHMP4B, CHMP4C, CHMP5, CHP1, CIAO1, CILK1, CIRBP, CKAP4, CKAP5, CLASP1, CLASP2, CLCC1, CLIC1, CLIC4, CLTA, CLTC, CLTCL1, CMAS, CMSS1, CNBP, CNN2, CNN3, CNOT10, CNOT3, CNOT9, CNP, CNTNAP4, COLGALT1, COLGALT2, COPA, COPB2, COPE, CORO1B, CORO1C, CORO2B, COX15, CP, CPEB4, CPNE1, CPNE2, CPNE3, CPSF1, CPSF2, CPSF4, CPSF6, CPSF7, CPT1A, CRMP1, CRP, CRTC2, CRYZ, CS, CSDE1, CSE1L, CSNK1A1, CSNK1A1L, CSNK1D, CSTB, CTBP1, CTNNB1, CTNND1, CTPS1, CTPS2, CTSD, CTTN, CWF19L2, CYC1, CYFIP1, CYFIP2, CYP1B1, CYTH1, CYTH2, CYTH3, DAP3, DAPK3, DARS1, DBNL, DCD, DCTN1, DCTN2, DDB1, DDOST, DDX1, DDX17, DDX20, DDX21, DDX23, DDX27, DDX28, DDX39A, DDX39B, DDX3X, DDX3Y, DDX4, DDX41, DDX42, DDX46, DDX47, DDX5, DDX50, DDX54, DDX55, DDX6, DECR1, DEK, DENR, DERL1, DES, DHCR24, DHCR7, DHRS7B, DHX15, DHX16, DHX29, DHX30, DHX36, DHX38, DHX57, DHX8, DHX9, DIMT1, DIRAS2, DLD, DLST, DMD, DNAJA1, DNAJA2, DNAJA3, DNAJB11, DNAJB12, DNAJB6, DNAJC11, DNAJC16, DNAJC9, DNM1, DNM2, DNM3, DPM1, DPYSL2, DRG1, DRG2, DSC1, DSG1, DSP, DST, DSTN, DUT, DVL1, DVL2, DVL3, DYNC1I2, DYNC2I2, DYNLL1, DYNLL2, ECH1, EDC3, EDC4, EEF1A1, EEF1A2, EEF1B2, EEF1D, EEF1G, EEF2, EFHD2, EFTUD2, EHD1, EHD2, EHD3, EIF1AX, EIF1AY, EIF2A, EIF2AK2, EIF2B2, EIF2B4, EIF2B5, EIF2S1, EIF2S2, EIF2S3, EIF2S3B, EIF3A, EIF3B, EIF3C, EIF3CL, EIF3D, EIF3E, EIF3F, EIF3G, EIF3H, EIF3I, EIF3J, EIF3K, EIF3L, EIF3M, EIF4A1, EIF4A2, EIF4A3, EIF4B, EIF4E, EIF4E2, EIF4G1, EIF4G2, EIF4H, EIF5, EIF5A, EIF5A2, EIF5AL1, EIF5B, EIF6, ELAVL1, ELOA, ELOB, ELP3, EMD, EMG1, ENO1, ENO2, ENO3, ENTR1, EPRS1, ERAL1, ERC1, ERC2, ERGIC1, ERI1, ERLIN1, ERLIN2, ERP29, ESYT1, ESYT2, ETF1, ETFA, ETFB, EWSR1, EXOSC10, EXOSC2, EXOSC4, EXOSC5, EXOSC6, EXOSC7, EXOSC9, EZR, F13A1, F2, F5, FABP5, FAF2, FAM120A, FAM120C, FAM133A, FAM133B, FAM91A1, FANCD2, FARSA, FARSB, FAU, FBL, FBLL1, FDPS, FEN1, FGFR1, FGFR2, FGFR3, FGFR4, FGR, FHL2, FHOD1, FIG4, FIP1L1, FKBP8, FLG2, FLII, FMNL2, FMNL3, FMR1, FNDC3B, FOXK1, FRG1, FSCN1, FTH1, FTSJ3, FUBP1, FUBP3, FUS, FXR1, FXR2, FYN, G3BP1, G3BP2, G6PD, GALK1, GANAB, GAPDH, GAPDHS, GAR1, GARS1, GART, GDI1, GDI2, GEMIN4, GET3, GFAP, GFPT1, GFPT2, GIGYF2, GLOD4, GLRX3, GLUD1, GLUD2, GMFB, GMFG, GMPPA, GMPS, GNAI1, GNAI2, GNAI3, GNB1, GNB2, GNB3, GNB4, GNL3, GOLT1B, GOT1, GOT2, GPC6, GPI, GPLD1, GPX8, GRB10, GRN, GRWD1, GSN, GSPT1, GSPT2, GSR, GSTO1, GSTP1, GTF2F2, GTPBP1, GTPBP4, GYS1, H1-1, H1-10, H1-2, H1-3, H1-4, H1-5, H1-6, H2AC1, H2AC11, H2AC12, H2AC14, H2AC18, H2AC20, H2AC21, H2AC25, H2AC4, H2AC6, H2AC7, H2AJ, H2AX, H2AZ1, H2AZ2, H2BC1, H2BC11, H2BC12, H2BC12L, H2BC13, H2BC14, H2BC15, H2BC17, H2BC18, H2BC21, H2BC26, H2BC3, H2BC4, H2BC5, H2BC9, H2BK1, H3-3A, H3-4, H3-5, H3-7, H3C1, H3C15, H4C1, HACD3, HADHA, HADHB, HARS1, HARS2, HBA1, HBB, HBD, HBE1, HBG1, HBG2, HBS1L, HBZ, HCK, HDAC1, HDAC2, HDLBP, HELLS, HK1, HK2, HKDC1, HLA-A, HLTF, HM13, HMGA1, HMGB1, HNRNPA0, HNRNPA1, HNRNPA1L2, HNRNPA1L3, HNRNPA2B1, HNRNPA3, HNRNPAB, HNRNPC, HNRNPCL1, HNRNPCL2, HNRNPCL3, HNRNPD, HNRNPDL, HNRNPF, HNRNPH1, HNRNPH2, HNRNPH3, HNRNPK, HNRNPL, HNRNPLL, HNRNPM, HNRNPR, HNRNPU, HNRNPUL1, HNRNPUL2, HP1BP3, HPCA, HPCAL1, HPRT1, HRAS, HRG, HRNR, HS2ST1, HSD17B12, HSD17B4, HSDL2, HSP90AA1, HSP90AB1, HSP90B1, HSPA14, HSPA1B, HSPA1L, HSPA2, HSPA4, HSPA5, HSPA6, HSPA8, HSPA9, HSPB1, HSPD1, HSPE1, HSPH1, HTATSF1, HTRA1, IARS1, IDH1, IFI16, IGF2BP1, IGF2BP2, IGF2BP3, IGLL5, IK, ILF2, ILF3, ILK, IMMT, IMPDH1, IMPDH2, INA, IPO5, IPO7, IQGAP1, IQGAP2, IQGAP3, ITCH, ITGA3, ITGB1, ITIH2, ITIH3, JUP, KANK2, KARS1, KCTD18, KCTD5, KHDRBS1, KHDRBS2, KHDRBS3, KHSRP, KIAA1549L, KIF23, KIF2A, KIF2B, KIF2C, KIF5A, KIF5B, KIF5C, KIFC1, KIN, KLC1, KLC2, KLC4, KPLCE, KPNA1, KPNA2, KPNA3, KPNA4, KPNA5, KPNA6, KPNB1, KRAS, KRI1, KRT1, KRT10, KRT12, KRT13, KRT14, KRT15, KRT16, KRT17, KRT18, KRT19, KRT2, KRT20, KRT222, KRT24, KRT25, KRT26, KRT27, KRT28, KRT3, KRT31, KRT32, KRT33B, KRT35, KRT36, KRT37, KRT38, KRT4, KRT5, KRT6A, KRT6B, KRT6C, KRT7, KRT71, KRT72, KRT73, KRT74, KRT75, KRT76, KRT77, KRT78, KRT79, KRT8, KRT80, KRT84, KRT9, KTN1, LACTB, LAMP1, LAP3, LARP1, LARP1B, LARP4, LARP4B, LARS1, LASP1, LBR, LCK, LCN1, LCP1, LDHA, LDHAL6A, LDHAL6B, LDHB, LDHC, LGALS1, LGALS3, LIMA1, LIMD1, LIMS1, LLGL1, LMAN2, LMF2, LMNA, LMO7, LOX, LRPPRC, LRRC59, LRRFIP2, LSG1, LSM12, LSM14A, LSM14B, LSM3, LSM7, LTF, LUC7L, LUC7L2, LUC7L3, LUZP1, LYN, LYZ, LZTS2, MACROH2A1, MAGOH, MAGOHB, MAGT1, MAK, MAP1A, MAP1B, MAP1LC3A, MAP1LC3B, MAP1LC3B2, MAP1S, MAP4, MAP4K4, MAP4K5, MAP7D1, MAPRE1, MAPRE3, MARK1, MARK2, MARK3, MARK4, MARS1, MAT2A, MATR3, MBNL1, MBNL2, MCM2, MCM3, MCM4, MCM5, MCM6, MCM7, MDH1, MDH2, MFAP1, MIF, MINK1, MIOS, MITD1, MKRN2, MOGS, MORC2, MOV10, MPRIP, MRM3, MRPL15, MRPL17, MRPL19, MRPL23, MRPL27, MRPL3, MRPL38, MRPS2, MRPS22, MRPS23, MRPS28, MRPS34, MRPS7, MRPS9, MRTO4, MSH2, MSH6, MSN, MT-CO2, MT1A, MT1E, MT1G, MT1H, MT1M, MT1X, MT2A, MTCH2, MTDH, MTHFD1, MTHFD2, MTPAP, MTREX, MVP, MYBBP1A, MYH10, MYH11, MYH14, MYH9, MYL1, MYL12A, MYL12B, MYL3, MYL6, MYL6B, MYL9, MYO18A, MYO1A, MYO1B, MYO1C, MYO1D, MYO1E, MYO1F, MYO1G, MYO3B, MYO6, NAA40, NACA, NAGK, NAMPT, NAP1L1, NAP1L4, NARS1, NAT10, NAV1, NCALD, NCBP1, NCBP3, NCEH1, NCOA5, NDE1, NDEL1, NDUFA10, NDUFB4, NDUFS1, NDUFS3, NDUFV2, NEDD4, NEDD4L, NEFH, NEFL, NEFM, NEMF, NFIB, NFIC, NHP2, NIBAN2, NIN, NME1, NME2, NMNAT1, NMT1, NMT2, NOAZFP, NOB1, NONO, NOP2, NOP9, NOTCH2, NOTCH3, NPEPPS, NPLOC4, NPM1, NQO1, NRAS, NSDHL, NSF, NSUN2, NT5E, NUCLEOLIN, NUDC, NUDT21, NUFIP2, NUMB, NUMBL, NUP93, NXF1, OASL, OLA1, OSTC, OTUD4, P4HB, PA2G4, PABPC1, PABPC1L, PABPC1L2A, PABPC3, PABPC4, PABPC4L, PABPN1, PAF1, PAICS, PAIP1, PAIP2, PARK7, PARP1, PATL1, PCBP1, PCBP2, PCBP3, PCNA, PDCD6IP, PDCL3, PDHA1, PDIA3, PDIA4, PDIA6, PDLIM5, PDLIM7, PEBP1, PELO, PES1, PEX1, PFDN2, PFDN6, PFKL, PFKM, PFKP, PFN1, PGAM1, PGAM2, PGAM5, PGD, PGK1, PGK2, PGM1, PHB1, PHB2, PHF6, PHGDH, PHLDB2, PIK3C2A, PIP, PIP5K1A, PIP5K1C, PKD2, PKLR, PKM, PLCB3, PLCH1, PLEKHO1, PLG, PLGLB1, PLIN3, PLP2, PLRG1, PNPLA6, POLR2B, POLR2E, POLRMT, PON1, POP1, POR, POTEE, POTEF, POTEI, POTEJ, PPFIA1, PPFIBP1, PPFIBP2, PPHLN1, PPIA, PPIAL4A, PPIB, PPIG, PPIH, PPIL3, PPIL4, PPM1G, PPP1CA, PPP1CB, PPP1CC, PPP1R10, PPP1R12A, PPP2CA, PPP2CB, PPP2R1A, PPP2R1B, PRC1, PRDX1, PRDX2, PRDX4, PRDX5, PRDX6, PRKACA, PRKACB, PRKAR1A, PRKAR2A, PRKAR2B, PRKCA, PRKCI, PRKCSH, PRKRA, PRMT5, PRPF19, PRPF3, PRPF31, PRPF38A, PRPF38B, PRPF4, PRPF6, PRPH, PRPS1, PRPS1L1, PRPS2, PRRC2C, PRRX1, PRRX2, PSAT1, PSIP1, PSMA1, PSMA2, PSMA3, PSMA4, PSMA5, PSMA7, PSMA8, PSMB1, PSMC1, PSMC2, PSMC3, PSMC4, PSMC6, PSMD1, PSMD11, PSMD12, PSMD13, PSMD2, PSMD3, PSMD8, PSME1, PSPC1, PTBP1, PTBP3, PTDSS1, PTGES3, PTK6, PTPN14, PUF60, PURA, PURB, PXN, PYCR1, PYCR2, PYHIN1, PZP, QARS1, QPCTL, RAB10, RAB11A, RAB11B, RAB12, RAB14, RAB1A, RAB1B, RAB29, RAB30, RAB32, RAB34, RAB35, RAB37, RAB38, RAB39B, RAB3A, RAB3B, RAB3C, RAB3D, RAB43, RAB4A, RAB4B, RAB5A, RAB5B, RAB5C, RAB7A, RAB8A, RAB8B, RAC1, RAC2, RAC3, RACK1, RAD23B, RAE1, RAF1, RAI14, RALY, RALYL, RAN, RANBP1, RANGAP1, RAP1A, RAP1B, RARS1, RASAL2, RBBP4, RBBP7, RBFOX1, RBFOX2, RBFOX3, RBM10, RBM12B, RBM14, RBM17, RBM26, RBM27, RBM3, RBM33, RBM39, RBM4, RBM4B, RBM5, RBM6, RBMS1, RBMS2, RBMX, RBMXL1, RBMXL2, RBMXL3, RBPJ, RC3H1, RC3H2, RCC2, RCN2, RDX, RECQL, RER1, REV1, RFC1, RFC2, RFC3, RFC4, RFC5, RHOA, RHOC, RHOG, RHOJ, RHOQ, RIOX2, RNH1, RNMT, RPAP3, RPL10, RPL10A, RPL10L, RPL11, RPL12, RPL13, RPL13A, RPL14, RPL15, RPL17, RPL18, RPL18A, RPL19, RPL21, RPL22, RPL22L1, RPL23, RPL23A, RPL24, RPL26, RPL26L1, RPL27, RPL27A, RPL28, RPL29, RPL3, RPL30, RPL31, RPL32, RPL34, RPL35, RPL35A, RPL36, RPL36A, RPL36AL, RPL37A, RPL38, RPL39, RPL3L, RPL4, RPL5, RPL6, RPL7, RPL7A, RPL8, RPL9, RPLP0, RPLP1, RPLP2, RPN1, RPN2, RPS10, RPS11, RPS12, RPS13, RPS14, RPS15, RPS15A, RPS16, RPS17, RPS18, RPS19, RPS2, RPS20, RPS21, RPS23, RPS24, RPS25, RPS26, RPS27, RPS27A, RPS27L, RPS28, RPS3, RPS3A, RPS4X, RPS4Y1, RPS4Y2, RPS5, RPS6, RPS7, RPS8, RPS9, RPSA, RPSA2, RRAD, RRBP1, RRM2, RRP1, RSL1D1, RSU1, RTCB, RTN4, RTRAF, RUVBL1, RUVBL2, RWDD4, S100A10, S100A11, S100A13, S100A16, S100A7, S100A7A, S100A8, S100A9, SACS, SAFB, SAFB2, SAMHD1, SAP30BP, SAR1A, SAR1B, SARNP, SART1, SART3, SCAF4, SCAF8, SCARB2, SCYL1, SDCBP, SDHA, SEC13, SEC16A, SEC23A, SEC61A1, SEPTIN2, SEPTIN9, SERBP1, SERPINB12, SERPINB2, SERPINB3, SERPINB4, SERPINC1, SERPIND1, SERPINE1, SERPINH1, SET, SETSIP, SF3A1, SF3A3, SF3B1, SF3B2, SF3B3, SF3B4, SF3B6, SFN, SFPQ, SFXN1, SFXN3, SGPL1, SH3BGRL3, SH3GL1, SHMT1, SHMT2, SIRT5, SIX5, SKP1, SLAIN2, SLC1A5, SLC20A1, SLC25A1, SLC25A11, SLC25A12, SLC25A13, SLC25A3, SLC25A31, SLC25A4, SLC25A5, SLC25A6, SLC27A4, SLC32A1, SLC3A2, SLC43A3, SLFN5, SLU7, SMARCA1, SMC1A, SMC1B, SMC2, SMC3, SMC4, SMC5, SMS, SMTN, SMU1, SND1, SNRNP40, SNRNP70, SNRPA1, SNRPB, SNRPB2, SNRPC, SNRPD1, SNRPD2, SNRPD3, SNRPE, SNRPN, SNW1, SNX3, SNX8, SNX9, SOAT1, SORBS2, SORD, SP100, SP140L, SPATS2, SPATS2L, SPECC1L, SPRYD3, SPTBN4, SQOR, SQSTM1, SRBD1, SRGAP1, SRGAP2, SRM, SRP14, SRP19, SRP54, SRP68, SRP72, SRP9, SRPK1, SRPK2, SRPK3, SRPRA, SRPX, SRRM1, SRRT, SRSF1, SRSF10, SRSF12, SRSF2, SRSF3, SRSF4, SRSF5, SRSF6, SRSF7, SRSF8, SRSF9, SSB, SSR1, SSRP1, ST13, STAU1, STAU2, STEAP3, STIP1, STMN1, STMN2, STRAP, STT3B, SUB1, SUN2, SUPT16H, SUPT4H1, SUPT5H, SURF4, SYDE1, SYNCRIP, SYPL1, TAF15, TAGLN2, TALDO1, TAOK2, TARDBP, TARS1, TASOR, TBC1D8B, TBK1, TBL1X, TBL1XR1, TBL1Y, TBL2, TCP1, TECR, TERF2, TF, TFB1M, TFG, TFPI2, TFRC, TGFBI, TGM2, TGM4, THBS1, THRAP3, TIA1, TIAL1, TJP1, TJP2, TJP3, TKT, TMCO1, TMED9, TMEM109, TMEM214, TMEM33, TMEM43, TMEM97, TMOD2, TMOD3, TMPO, TNIK, TNPO1, TNRC6A, TNRC6C, TOMM34, TOP1, TOP1MT, TOP2A, TOP2B, TOP3B, TOR1AIP1, TOX4, TPD52L2, TPI1, TPM1, TPM2, TPM3, TPM4, TPT1, TPX2, TRA2A, TRA2B, TRAM1, TRAP1, TRIM21, TRIM25, TRIM26, TRIM28, TRIM3, TRIM41, TRIM56, TRIOBP, TRIP4, TRIP6, TRMT10C, TRMT6, TSLIG3A, TSLIG3B, TSR1, TTN, TUBA1A, TUBA1B, TUBA1C, TUBA3D, TUBA3E, TUBA4A, TUBA4B, TUBA8, TUBAL3, TUBB, TUBB1, TUBB2A, TUBB2B, TUBB3, TUBB4A, TUBB4B, TUBB6, TUBB8, TUBB8B, TUBG1, TUBG2, TUBGCP2, TUFM, TXLNA, TXN, TXNRD1, U2AF1, U2AF1L4, U2AF2, U2SURP, UBA1, UBA2, UBA52, UBA6, UBAP2, UBAP2L, UBB, UBC, UBTF, UBXN1, UCHL1, UFM1, UGDH, UGP2, UHRF1, UNC80, UPF1, UPF3B, UQCRC2, URI1, USP10, USP39, VAC14, VAPA, VAPB, VASP, VCL, VCP, VDAC1, VDAC2, VDAC3, VIM, VPS35, VRK1, VRK2, VTN, WARS2, WBP4, WDR1, WDR11, WDR76, WDR82, WDR91, WWP1, WWP2, XIAP, XPOT, XRCC5, XRCC6, XRN2, YARS1, YBX1, YBX2, YBX3, YES1, YLPM1, YME1L1, YTHDC2, YTHDF1, YTHDF2, YTHDF3, YWHAB, YWHAE, YWHAG, YWHAH, YWHAQ, YWHAZ, YY1, YY2, ZBTB1, ZC2HC1A, ZC3H14, ZC3H15, ZC3H4, ZC3H7A, ZC3H7B, ZC3HAV1, ZFP36L1, ZFR, ZGRF1, ZNF207, ZRANB2, ZW10
